Paper: PMC9811654
Source: Rummagene, which extracts columns of genes from supplementary tables. Genes are given as human symbols even where the study used another organism, and not in the table's order.

Column: FEB4-13-102-s001.xlsx-Sheet1-A_total_of_181_WDHD1_positively_related_differentially_expressed_target_genes_are_obtained
Caption: were screened. The intersection of the three gene sets was 181 (Fig. 4A; Table **S1**)  Table S1. A total of 181 WDHD1 positively related differentially expressed target genes are obtained  Click here for additional data file
Genes (181): STEAP3, ZNF697, PRSS8, SKP2, TNNT2, CCND1, TMEM132A, SACK1H, NET1, PRC1, EDARADD, TACC3, RIN1, SLC5A6, NHSL3, HOXB9, S100A14, IMPACT, GOLM1, ANKRD22, MTHFD2, FANCL, RAB25, TSKU, TDRD5, TMTC2, CEP135, FUT1, DLG5, RNF43, JPH1, POFUT3, CHEK2, IFIH1, GINS1, JUP, ZNF112, E2F6, S100A2, ZNRF3, PKP4, LAD1, KIF18B, COL27A1, BZW2, TFG, MCM7, EME1, AP1S1, TSPAN9, BIRC5, CAD, TFRC, PBK, ABLIM2, RFC2, PSPH, KCTD3, AURKB, CKS2, RTN4RL1, CCNB1, TFAP2C, PKP1, EPCAM, LRP4, ECT2, SACK1D, BUB1B, SKA3, LTBR, STAP2, ITGAV, LY6E, CHTF18, DSCC1, DTYMK, EARS2, STIL, INPP5J, C5orf34, RAB13, HAUS8, DLX4, S1PR5, NEK2, TOM1L1, CLDN12, RNASEH2A, KIF14, RHOBTB3, GINS3, RFC4, TK1, NUP107, ATAD5, CYP4F11, AIMP2, LRRC49, CDCA5, NAV1, PSMA4, NAV2, FNDC3B, PHLDA3, CHAF1A, MDM2, RASEF, LRFN4, NXT2, GCA, OVOL2, STYK1, POLQ, FIGNL1, CCDC77, PKP3, PPFIBP2, STAT1, ESRP1, MAST2, CLDN4, HSPD1, CENPF, CDK4, CEACAM19, ANLN, RACGAP1, PIM3, MAL2, NOXO1, CCDC150, SOX13, GRHL2, TUBB, TMPO, SPC24, RAP1GAP, IFI6, NUP155, CBLC, KIAA1671, DSP, PLEKHG3, HEY1, FIRRM, CDH1, GPSM2, E2F2, TUFT1, GHR, TIPIN, DHRS2, SDC1, GPI, FANCI, SPAG5, DHX34, CDK18, SAC3D1, TP53, UBE2S, RMI2, RFC5, HOXA3, BLVRA, KNTC1, ADAM22, RBBP8, PTPRF, PSRC1, GLTP, AFMID, HOOK2, CCT6A, IGSF3, FLVCR2, EMP2, B4GALNT4, CELSR2, HSPA1A
